Source: Rummagene, which extracts columns of genes from supplementary tables. Genes are given as human symbols even where the study used another organism, and not in the table's order.

Genes (26): HAUS8, NR2F6, UNC13A, ANO8, MAP1S, PLVAP, BABAM1, USHBP1, PGLS, CPAMD8, F2RL3, OCEL1, TMEM221, SIN3B, NXNL1, BST2, NIBAN3, ABHD8, NWD1, SLC27A1, FCHO1, DDA1, USE1, MVB12A, MRPL34, COLGALT1
Column: ncomms12675-s3.xlsx-SD2-Unnamed_1
Caption: Supplementary Data 2Expression QTL analyses in normal primary ovarian and fallopian tube secretory epithelial cells, using Fluidigm gene expression chips and TaqMan probes. Positive results were verified using the 7900HT fast real-time PCR system (Life Technologies). # The positive result for MYO9B was not reproducible but † the ANKLE1 association was verified (P=0.002)

Paper: PMC5023955
